Source: Rummagene, which extracts columns of genes from supplementary tables. Genes are given as human symbols even where the study used another organism, and not in the table's order.

Genes (5): NFIL3 DBP NR1D1 BMAL1 PER2
Column: v1.xml-Table_2-GENE; v1.xml-Table_4-GENE

Genes (18): KCND3 SLC8A1 KCNS3 SCN5A KCNA7 KCNA5 KCNJ2 SCN1B KCNQ1 KCNK1 KCNA4 KCNH2 KCNJ8 KLF15 KCNB1 KCNC4 CACNA1C SIRT1
Column: v1.xml-Table_3-GENE

Paper: PMC7875252
